Source: Rummagene, which extracts columns of genes from supplementary tables. Genes are given as human symbols even where the study used another organism, and not in the table's order.

Genes (9): AMPD1, EML4, LRIF1, MIMS1, NSUN4, PLCL2, SETD5, TAC4, TRPV3
Column: BRB3-15-e70850-s001.xlsx-Sheet1-TLR2

Genes (9): BMP10, DHX57, EP300, FANCC, LDHC, MTUS1, OMG, PIK3AP1, TRIM13
Column: BRB3-15-e70850-s001.xlsx-Sheet1-CXXC5

Genes (9): IL18, KLF3, KLF7, LRRTM2, MKNK2, PRKCQ, RASSF5, SAMD4A, TRIM36
Column: BRB3-15-e70850-s001.xlsx-Sheet1-ST8SIA4

Genes (9): ADNP, ATF7, BIN2, CAMK2D, CAPNS2, CRISPLD1, OPHN1, PTPRE, RFX3
Column: BRB3-15-e70850-s001.xlsx-Sheet1-TMIGD3_ADORA3

Genes (9): ANKRD37, ARGLU1, EIF4EBP1, FDFT1, PDE3B, PGAM2, SAMD9L, TRPC6, WNK1
Column: BRB3-15-e70850-s001.xlsx-Sheet1-MFHAS1

Genes (8): APBB1IP, CFH, DIP2C, DNAI7, KMT2E, PICALM, SERPINI1, ZUP1
Column: BRB3-15-e70850-s001.xlsx-Sheet1-ELMO1

Genes (9): CYFIP1, EOGT, FCHSD2, GATAD2B, GMPPB, NRROS, USP6NL, ZC3H8, ZCCHC7
Column: BRB3-15-e70850-s001.xlsx-Sheet1-FAM72A

Genes (8): BMP2K, CAMK2G, CD180, KIF21B, LRP2BP, OSBPL1A, PAN3, TAB2
Column: BRB3-15-e70850-s001.xlsx-Sheet1-MTDH

Paper: PMC12417964
